Paper: PMC11130243
Source: Rummagene, which extracts columns of genes from supplementary tables. Genes are given as human symbols even where the study used another organism, and not in the table's order.

Column: 41467_2024_48800_MOESM5_ESM.xlsx-hits_FC4-GENE; 41467_2024_48800_MOESM9_ESM.xlsx-Fig_1b-c-Fig_1b-c
Genes (110): LRBA, SYNE1, OSMR, IL6ST, ALMS1, IGF2BP3, RIPK1, DNMBP, EIF4E2, TMEM131, KPNA1, SPECC1L, NAP1L1, CRYBG1, TNS1, SNX18, ASCC2, TRAPPC8, STAT1, ABRAXAS2, APC, MYCBP2, AFF1, CCP110, AP4E1, LRCH4, P4HB, IPO8, HSP90AB1, PCM1, SLC75A1, FKBP7, RPS12, BET1L, NT5E, GANAB, STAM, CKAP5, STAM2, EIF4E, TEX2, IRF9, SLC16A1, ARFGEF1, GORASP2, BCAP31, RAB5A, MTCL1, VPS4B, MADD, IFNAR1, ELAVL1, CNOT1, RAB1B, ANKRD17, APPL1, CEP192, PDXDC1, TYK2, IFNGR1, TRIP11, FAF2, CSRP2, KLC1, FDXR, CALCOCO1, GOLGA3, USO1, BLTP3B, USP9X, PJA2, BTBD8, ARFGEF2, TBC1D2, VDAC1, NSF, UGGT1, TTF2, STAT2, EEF1D, IPO9, PRDX4, PGM3, SUCLG1, STAT6, IFNAR2, ARHGEF10, HECTD1, AFTPH, CTPS1, ERO1A, PHLDB2, KTN1, DNAJA2, SHTN1, ECD, EIF4ENIF1, KLC2, WNK1, WWC2, LMAN2L, ALDH1B1, PIGO, MAP1A, GIGYF2, JAK1, PLEKHG2, HTRA1, GPX8, TMTC3

Column: 41467_2024_48800_MOESM5_ESM.xlsx-IFNAR1_filtered-GENE
Genes (25): ERO1A, PIGO, LMAN2L, P4HB, PRDX4, BCAP31, FKBP7, IFNAR1, UGGT1, LRBA, STAM, GANAB, AFTPH, TMTC3, APPL1, GORASP2, TRIP11, AP4E1, ARFGEF1, BLTP3B, BET1L, STAM2, USO1, PDXDC1, GOLGA3

Column: 41467_2024_48800_MOESM5_ESM.xlsx-IFNAR2_filtered-GENE
Genes (18): SNX18, WNK1, STAT2, ARFGEF2, SPECC1L, IFNAR2, ASCC2, TTF2, NSF, STAT1, MAP1A, CKAP5, HSP90AB1, TBC1D2, CRYBG1, EEF1D, ARFGEF1, KTN1

Column: 41467_2024_48800_MOESM5_ESM.xlsx-JAK1_filtered-GENE
Genes (5): IFNGR1, IL6ST, JAK1, NT5E, OSMR

Column: 41467_2024_48800_MOESM5_ESM.xlsx-TYK2_filtered-GENE
Genes (17): ECD, CALCOCO1, OSMR, JAK1, TYK2, NAP1L1, TMEM131, MTCL1, WWC2, ARHGEF10, IPO9, APC, EIF4ENIF1, CCP110, IL6ST, PHLDB2, PJA2

Column: 41467_2024_48800_MOESM5_ESM.xlsx-STAT1_filtered-Unnamed_1
Genes (22): AFF1, IGF2BP3, RIPK1, BTBD8, FDXR, PGM3, VPS4B, HTRA1, VDAC1, RAB5A, DNAJA2, TRAPPC8, SLC75A1, RAB1B, FAF2, GPX8, SYNE1, ELAVL1, SUCLG1, STAT1, RPS12, EIF4E

Column: 41467_2024_48800_MOESM5_ESM.xlsx-STAT2_filtered-Unnamed_1
Genes (18): MADD, IRF9, PCM1, MTCL1, USP9X, MYCBP2, CEP192, STAT1, ALMS1, KLC1, STAT2, DNMBP, HECTD1, PLEKHG2, KPNA1, STAT6, APC, KLC2

Column: 41467_2024_48800_MOESM5_ESM.xlsx-IRF9_filtered-GENE
Genes (16): ABRAXAS2, LRCH4, ANKRD17, CTPS1, CNOT1, STAT2, EIF4E2, GIGYF2, IRF9, IPO8, TNS1, CSRP2, SLC16A1, ALDH1B1, SHTN1, TEX2

Column: 41467_2024_48800_MOESM6_ESM.xlsx-LFQ_FC_2-GENE
Genes (594): GORASP2, ARFGAP2, HSDL2, SNX6, LUZP1, SF3B1, SPCS2, LARP1, AFAP1, XPR1, KRT8, SCFD1, ARFGEF1, KPNA1, MON2, SKIC2, SNX9, PPP6R2, AP4M1, HSD17B12, NECAP2, ERO1A, ALDH1B1, PCCB, SNX18, USO1, MCC, GPATCH1, MXRA8, YTHDF3, PC, GNA11, MIA3, TUFM, KIF16B, JAK1, PTPN12, IPO7, PSMD5, IRAG1, ABCD3, VPS4B, SEC22B, RAB3IL1, PDLIM7, MAGED1, PIGK, ERCC6L, YTHDF2, SCFD2, KRT18, IPO8, SIPA1L1, GIGYF2, NUP153, TMEM33, NHS, SH3GL1, CSDE1, PCNP, EIF5, H2AC11, RASSF8, ATP1A1, CKAP5, RBM14, CDIPT, TXNIP, STAT6, P4HB, SUGP2, SMARCD3, RANBP2, NNT, SHC1, TRIM25, QNG1, KIRREL1, USP47, DOK1, CHD4, CD2AP, FAM114A2, SPCS3, PCCA, FHIP2A, VCP, ACOT7, TIMM50, HNRNPA1, EFNB1, DERL1, FLNA, EIF4G1, IRS2, EIF4ENIF1, PNO1, SLC16A1, SRM, YTHDC1, TYK2, TJP1, ARHGEF10, ARFGAP3, AKAP13, EPHA2, RFTN1, TMSB4X, TNS1, SNX29, AFTPH, NEXN, EPRS1, AKAP11, NUDC, ZC3HAV1, SRP72, EEF1G, LRBA, CEP170, DOCK1, TP53BP2, KLC2, SCYL2, RPL23A, ARHGEF28, ITGA3, ATP5MG, SF3B2, RPS12, IFIT1, HNRNPA3, SLC25A1, PPFIA1, AKT1, ABCF3, KIF13A, PLEKHA2, EIF2S3, GTF2I, HGS, SYNPO2L, ANKHD1, ASCC3, WASHC5, LDHB, ATXN2L, ROBO1, WASHC2C, GATAD2B, CHORDC1, MAP2K2, ABRAXAS2, IPO5, CRYBG1, VPS33B, FLNB, SASH1, NCK1, OSMR, FMN2, ARFGEF2, USP53, NR3C1, LMAN1, RPL11, PDXDC1, BET1L, DBNL, RIPK1, ALDH18A1, ERC1, RPL21, IFNAR1, ITGA2, IGF2BP3, GOLGB1, AKAP12, TBK1, NEK1, GCN1, PFN1, STAM, NEK9, HPS5, IGF2BP1, SEC24B, DDX46, THBS1, SRP54, LARP6, ATAD3A, SLC7A11, FAT1, PPP6R1, KIAA1217, PTPN14, CAMSAP2, SNRPD3, INPPL1, ASCC2, GOLGA3, CAP1, FLOT2, SUGT1, LPAR1, NAA15, WWTR1, SBDS, TNS3, APPL2, TNRC6A, AP3S1, VPS52, PLEKHG2, RAB3GAP1, NT5E, ELAVL1, AK1, EIF4E, PYGL, MRPL16, OSBPL3, BMP2K, CLIP1, UQCRC1, TUBGCP2, STAU2, DNAJC11, MAP7D3, SEC16A, ZFP91, DENND4C, PDIA6, MTCH1, AP4E1, NAT10, PKN2, CDC42EP1, ZW10, FKBP7, KTN1, SQOR, SYNE1, PATL1, BCAP31, CTPS1, RPF2, MAPRE2, TPM4, PCDH18, PRRC1, SART1, PURA, PDHA1, RPS7, RPAP3, HECTD1, SHANK2, STAT1, NSDHL, TEX2, EIF2S2, SYNC, MSN, CRYAB, ABR, NONO, PLOD2, VDAC1, SEC13, SMAP1, NAMPT, ETF1, DNAJC13, SUCLG1, UNC45A, SLC7A5, PRKACB, MCU, MCCC2, BCR, ESYT2, TMF1, NSF, MCCC1, MTDH, RAB13, TRRAP, NBAS, TSG101, SYNM, SCRIB, PJA2, EEF2, NAP1L1, CUL4B, PRAG1, COPA, HK1, CAST, TMEM131, GPSM1, TUBB4A, BAG2, CEP97, RANGAP1, DNMBP, CSRP2, SLC16A2, USP15, ARHGEF7, IFIT5, HNRNPU, AIMP2, COPZ1, LIMA1, IFNAR2, HBS1L, MAP4, DNM1L, PRRC2C, DNAJB6, STAT3, LRCH4, BCAS3, WIPI2, AGO2, SYNJ2, TTF2, YTHDC2, IKBKG, PLEC, CALCOCO1, PTK2, PRPF3, SRRM2, MSMO1, CLINT1, QSOX1, PSMD3, EDC3, MROH1, TFG, NUP214, GNA13, RRBP1, AMPD2, MRPS5, ALPK2, SFXN1, MACF1, PSMD13, TSTD2, USP14, HSP90B1, TLN1, MED23, APC, KIDINS220, PFN2, SLC75A1, PELO, PPIB, RAPH1, LMAN2L, MICAL3, KPNB1, CMPK1, SLC25A12, CEP192, PIGO, SLC4A4, MADD, STAU1, ITPRID2, RAB5A, RPL27, HSPB1, ASNS, KIF5B, RELCH, APPL1, TBC1D23, RER1, SLC12A4, ARAP3, VPS8, AFDN, TRIP11, SNRPD2, CCAR2, CLTC, HSP90AB1, PHLDB2, MYPN, PRDX4, PIP4K2B, RPL23, USP10, RPL26L1, SLK, SAFB, TMPO, AFF1, ELP1, ACLY, GIT2, XPOT, TMTC3, TMOD3, STAM2, SEC24A, CD44, UQCRC2, RAB18, ARMC9, IL6ST, UBE3C, COPB1, IFNGR1, EP400, WNK1, STARD13, EPB41L5, WWC2, HDLBP, NUP88, ALMS1, MAP2K1, HSPH1, ARHGAP12, PIK3C2A, CCP110, SF3B3, TUBG1, UGGT1, TANC1, MAP1B, SHTN1, PDZRN3, CNOT1, MYCBP2, PTPN23, DSG2, OTUD4, FAM117B, RAF1, STAT2, THRAP3, CORO1B, XAB2, YARS1, TRAPPC8, SRPRA, PLPP3, FDXR, UPF1, UFL1, AGO3, EIF3F, MAP1A, ERLIN2, RASA1, TDP2, FAF2, DNAJA1, MTSS2, TRNT1, IRF9, USP7, GNB2, PCM1, IGF2BP2, DNAJA2, APRT, USP9X, TACC2, VPS13C, COG1, PNPLA6, PCK2, EHBP1, SPECC1L, TBC1D8B, FILIP1L, FCHSD2, HSPD1, RAB21, TBC1D2, FAM193A, EXOSC10, HTRA1, PTPN13, UBAP2L, PDHB, BCAR1, CTBP2, SLAIN2, IRS1, ACO1, ITGA1, SYMPK, CAPN2, TIPRL, TCF12, LBR, KLC1, PCDHGB5, GPX8, SRPRB, TACC1, HLA-A, HACD3, RRAS2, ERGIC1, ARHGAP31, PRKDC, LRCH3, PPP6R3, BLTP3B, PEAK1, LRRFIP1, MYO18A, ZNF281, PGM3, ADNP, RALGAPB, GANAB, MTCL1, RPL30, MVP, ADRM1, ECD, GAK, NT5C2, MTHFD1, SQSTM1, RAD50, IPO9, AHCYL1, WDR1, VASP, CORO7, RPS27L, EIF2AK2, OSBPL8, GBF1, FKBP15, TRIP4, PCYT2, ANO1, ANKRD17, PRKAG1, TENM3, RHOG, EIF4E2, XPO1, CAMSAP1, DYNC1LI2, HCFC1, IARS1, CC2D1A, MYH9, SNRPD1, SON, CEP170B, NAA10, EEF1D, DYNC1H1, VPS26A, NES, GOLGA5, SEC23IP, XRN1, ARL6IP5, ANKFY1, EMD, FYTTD1, ANXA5, TNS2, ARF5, NAV1, SEC23A, RPN1, RPL10, CTSA, DCTN1, RAB1B, DECR1, BTBD8, SMARCA2, CEP350, VIM

Column: 41467_2024_48800_MOESM7_ESM.xlsx-raw_VSV-Unnamed_0; 41467_2024_48800_MOESM7_ESM.xlsx-log2FC_VSV-Unnamed_0; 41467_2024_48800_MOESM9_ESM.xlsx-Fig_5d-Fig_5d
Genes (53): APC, LRBA, HSP90AB1, HECTD1, IFNAR2, PLEKHG2, SLC75A1, NT5E, USP18, WWC2, PHLDB2, CALCOCO1, IL6ST, ASCC2, KLC2, MAP1A, MTCL1, LRCH4, TBC1D2, APPL1, RAB1B, RIPK1, ARFGEF1, ABRAXAS2, PJA2, DNAJA2, OSMR, MADD, EEF1D, TMEM131, ANKRD17, IGF2BP3, WNK1, SOCS3, ECD, EIF4E2, CNOT1, AFF1, TEX2, GIGYF2, IRF9, MYCBP2, ALMS1, STAT6, CTPS1, PCCA, PGM3, KLC1, HTRA1, ALDH1B1, USP9X, PCM1, DNMBP

Column: 41467_2024_48800_MOESM8_ESM.xlsx-overlap-GENE
Genes (23): STAT2, PTK2, UNC45A, IRF9, CNOT1, XRN1, ACOT7, STAU1, STAT3, CAPN2, CTSA, USP15, STAT1, VPS52, STAT6, YTHDC2, MTCH1, PDHA1, ANKHD1, PEAK1, GNA13, EP400, PDHB

Column: 41467_2024_48800_MOESM9_ESM.xlsx-Fig_1d-Fig_1d
Genes (7): IFNAR1, STAT2, JAK1, IFNAR2, TYK2, IRF9, STAT1

Column: 41467_2024_48800_MOESM9_ESM.xlsx-Fig_2a-Fig_2a
Genes (27): GANAB, AFTPH, HSP90AB1, IFNAR1, WNK1, APPL1, EEF1D, GORASP2, ASCC2, CKAP5, P4HB, ERO1A, KTN1, STAT1, STAM, LMAN2L, GOLGA3, PRDX4, TTF2, TRIP11, BET1L, AP4E1, ARFGEF1, BCAP31, IFNAR2, NSF, USO1

Column: 41467_2024_48800_MOESM9_ESM.xlsx-Fig_2a-Network_of_proteins_identified_in_proximity_to_IFNAR1_and_IFNAR2
Genes (41): TBC1D2, LRBA, CRYBG1, WNK1, SNX18, TMTC3, BLTP3B, KTN1, IFNAR2, FKBP7, AFTPH, STAM2, ARFGEF1, NSF, GORASP2, BET1L, GANAB, CKAP5, P4HB, ASCC2, ARFGEF2, TTF2, AP4E1, GOLGA3, PRDX4, TRIP11, ERO1A, MAP1A, APPL1, BCAP31, LMAN2L, SPECC1L, EEF1D, HSP90AB1, PIGO, UGGT1, STAT2, USO1, PDXDC1, STAM, STAT1

Column: 41467_2024_48800_MOESM9_ESM.xlsx-Fig_2b-Fig_2a
Genes (36): RAB5A, MADD, GIGYF2, ELAVL1, IRF9, PCM1, AFF1, CTPS1, VDAC1, STAT2, FDXR, FAF2, ALMS1, EIF4E, PLEKHG2, CEP192, STAT1, ALDH1B1, ANKRD17, KLC1, CNOT1, HECTD1, RAB1B, APC, SUCLG1, HTRA1, KPNA1, RIPK1, STAT6, SYNE1, MYCBP2, IGF2BP3, TRAPPC8, MTCL1, EIF4E2, USP9X

Column: 41467_2024_48800_MOESM9_ESM.xlsx-Fig_2b-Network_of_proteins_identified_in_proximity_to_JAK1_TYK2_STAT1_STAT2_and_IRF9
Genes (53): IGF2BP3, ABRAXAS2, IRF9, USP9X, SUCLG1, RAB5A, APC, EIF4E, DNMBP, SLC75A1, FDXR, TRAPPC8, CNOT1, RPS12, STAT2, MTCL1, VPS4B, SHTN1, KPNA1, TEX2, PCM1, BTBD8, DNAJA2, LRCH4, RAB1B, FAF2, IPO8, HTRA1, ALMS1, RIPK1, KLC1, PGM3, PLEKHG2, EIF4E2, CEP192, ALDH1B1, SLC16A1, MADD, SYNE1, MYCBP2, TNS1, HECTD1, STAT1, ANKRD17, GPX8, KLC2, ELAVL1, VDAC1, CSRP2, AFF1, STAT6, CTPS1, GIGYF2

Column: 41467_2024_48800_MOESM9_ESM.xlsx-Fig_3d-Fig_3d
Genes (14): KPNA1, SQSTM1, STAT3, KPNB1, APPL1, IPO5, ELAVL1, NUP88, NUP214, NUP153, IPO7, AKT1, IPO9, IPO8

Column: 41467_2024_48800_MOESM9_ESM.xlsx-Fig_3d-STRING_network_protein_import_into_nucleus
Genes (15): NUP88, NUP214, IPO9, NUP153, IPO7, ELAVL1, KPNB1, STAT3, SEC13, IPO8, APPL2, APPL1, SQSTM1, KPNA1, TXNIP

Column: 41467_2024_48800_MOESM9_ESM.xlsx-Fig_3e-Fig_3e
Genes (32): VPS52, ARFGAP3, LMAN2L, COPZ1, NSF, SEC22B, HSP90B1, STAM2, ARFGEF1, BET1L, TSG101, GBF1, VPS33B, ARFGAP2, WASHC2C, HGS, RAB21, NUP88, KTN1, STAM, MIA3, DNAJC13, SEC16A, AFTPH, NBAS, LMAN1, COG1, ARFGEF2, PTPN23, SCFD1, SEC13, AP4M1

Column: 41467_2024_48800_MOESM9_ESM.xlsx-Fig_3e-STRING_network_protein_transport
Genes (31): MON2, NSF, SEC16A, COPZ1, NBAS, VPS33B, LMAN2L, SEC22B, RAB3IL1, TXNIP, ZW10, AP4M1, ARFGEF2, VPS8, STAM2, MYH9, ARFGAP3, MIA3, SCFD1, SEC13, COG1, VPS52, STAM, GBF1, VPS4B, WASHC5, NECAP2, SEC23A, PTPN23, TSG101, LMAN1

Column: 41467_2024_48800_MOESM9_ESM.xlsx-Fig_3f-Fig_3f
Genes (19): SEC23IP, P4HB, SEC16A, GBF1, SEC24B, COPA, ERGIC1, SCFD1, TRAPPC8, SEC24A, SEC23A, COPB1, RAB1B, TRIP11, SEC22B, BCAP31, MIA3, LMAN1, LMAN2L

Column: 41467_2024_48800_MOESM9_ESM.xlsx-Fig_3f-STRING_network_ER_to_Golgi_vesicle-mediated_transport
Genes (20): SEC22B, LMAN1, TFG, USO1, COPB1, RAB1B, SEC24A, SEC24B, P4HB, SEC23IP, LMAN2L, GBF1, SEC16A, ZW10, SEC23A, VCP, TRAPPC8, SCFD1, MIA3, TRIP11

Column: 41467_2024_48800_MOESM9_ESM.xlsx-Fig_4a-Fig_4a
Genes (69): WNK1, PIP4K2B, CEP192, KIDINS220, TUBGCP2, TMEM131, CLIP1, TJP1, PCK2, HSP90AB1, GNB2, SMARCA2, NSF, PKN2, SYNPO2L, TRRAP, KPNB1, HSPH1, EP400, AK1, HSPB1, RELCH, SLC75A1, AP4M1, LRCH4, CHD4, GIT2, STARD13, EIF2S2, SLC25A12, CCP110, CEP170B, EIF2S3, CLINT1, IGF2BP2, ARHGEF28, AMPD2, PSMD13, KLC1, MTCL1, CTBP2, TEX2, KPNA1, MROH1, ARFGAP2, ABRAXAS2, PRPF3, HNRNPA3, PSMD3, HDLBP, CNOT1, USP10, RAB1B, ATP1A1, CD2AP, XPR1, TFG, PTPN14, FAT1, TDP2, APC, KLC2, FCHSD2, MTSS2, RAB3IL1, RAD50, SYNE1, STAT6, PIK3C2A

Column: 41467_2024_48800_MOESM9_ESM.xlsx-Fig_5e-Fig_5e; 41467_2024_48800_MOESM9_ESM.xlsx-Fig_5f-Fig_5f
Genes (15): OSMR, ANKRD17, PJA2, HTRA1, NT5E, USP18, IFNAR2, CNOT1, IGF2BP3, AFF1, ALMS1, USP9X, TBC1D2, SOCS3, IRF9

Column: 41467_2024_48800_MOESM9_ESM.xlsx-SuppFig_2-Supplementary_Fig_2
Genes (51): DNMBP, PGM3, ECD, RAB1B, APPL1, ABRAXAS2, HTRA1, TMEM131, CTPS1, ARFGEF1, PJA2, MYCBP2, IGF2BP3, LRCH4, HSP90AB1, NT5E, WWC2, MAP1A, EEF1D, MADD, PLEKHG2, PCCA, ASCC2, OSMR, TEX2, USP9X, DNAJA2, WNK1, ALDH1B1, MTCL1, ANKRD17, IRF9, CALCOCO1, PHLDB2, LRBA, KLC1, APC, IL6ST, SLC75A1, AFF1, HECTD1, RIPK1, TBC1D2, KLC2, ALMS1, STAT6, IFNAR2, CNOT1, EIF4E2, GIGYF2, PCM1
